Paper: PMC6590576
Source: Rummagene, which extracts columns of genes from supplementary tables. Genes are given as human symbols even where the study used another organism, and not in the table's order.

Column: OMCL2019-2641712.nxml--PARP
Caption: has been proposed for PARP9 in heterodimerization with the histone H3 ligase Dtx3L (see **Table 1**)  Nomenclature, enzymatic activity, and biological functions of PARP proteinsARTD1ARTD2ARTD3ARTD4/VPARPARTD5/PARP5AARTD6/PARP5BARTD17ARTD14/TIPARPARTD16ARTD9/BAL1ARTD10ARTD11ARTD12ARTD13/ZAP/ZC3HAV1ARTD8/BAL2ARTD7/BAL3ARTD15
Genes (17): PARP2, PARP11, TNK2, PARP6, PARP4, TIPARP, PARP10, PARP9, PARP16, PARP1, PARP3, PARP15, ZC3HAV1, TNK1, PARP8, PARP14, PARP12

Column: OMCL2019-2641712.nxml--Alternative_names
Genes (9): PARP6, PARP12, PARP1, PARP10, PARP3, PARP8, PARP2, PARP16, PARP11
